Paper: PMC5722318
Source: Rummagene, which extracts columns of genes from supplementary tables. Genes are given as human symbols even where the study used another organism, and not in the table's order.

Column: pone.0187305.s019.xlsx-Analysis-Well_1
Caption: States Biological, Cat# AP55124SU-N, Acris present in rabbit sera were also tested with titration (**S6 Table**)  Raw data of two positive anti-HCRTR2 antibodies in rabbit sera test using in-cell ELISA.(XLSX)  Click here for additional data file
Genes (21): DIO2, F2, F5, UBA7, F9, MAB21L3, DIO3, ENPP3, CD80, F12, F3, NDUFA2, ATP5PF, F8, F7, ACKR2, F10, PLEKHM1, CENPX, F11, USE1

Column: pone.0187305.s017.xlsx-Analysis-Well_1; pone.0187305.s021.xlsx-Analysis-Unnamed_2; pone.0187305.s020.xlsx-Analysis-Unnamed_2
Caption: CO2. Transgenic HCRTR2 expression was detected by flow cytometry (S3 Fig) and western blotting (**S4**)  Raw data of cell number per well (625–10,000) analysis for in-cell ELISA.(XLSX)  Click here for additional data file
Genes (25): PLEKHM1, H1-0, F9, DIO2, USE1, UBA7, CD80, F8, ACKR2, DIO3, MAB21L3, F12, F2, NDUFA2, F11, CENPX, F3, ATP5PF, F7, F10, F5, HMX1, RLN2, HSPB8, ENPP3

Column: pone.0187305.s018.xlsx-Analysis-Well_1
Caption: was tested with a series of positive antibody (Cat# ab65093, Abcam) concentrations (S4 and **S5**)  Raw data of cell number per well (10,000–100,000) analysis for in-cell ELISA.(XLSX)  Click here for additional data file
Genes (23): F2, NDUFA2, HMX1, F7, DIO2, PLEKHM1, F3, DIO3, ENPP3, F10, UBA7, CENPX, ATP5PF, ACKR2, F11, RLN2, F8, MAB21L3, HSPB8, F5, H1-0, CD80, F9
